Paper: PMC4897744
Gene lists read by software from the paper's tables and supplementary files (Rummagene). Names were converted to human gene symbols, whatever the organism studied; row order is not kept.

Column: ncomms11790-s10.xlsx-Supp_Data_9-Unnamed_6
Caption: Supplementary Data 9Features of the 27 validated novel in-frame gene fusions detected in 28 of 195 pediatric BCP ALL cases
Genes (20): APBB1IP CBFA2T3 CLIC5 DENND1B ERG ESYT2 ETV6 FOXJ2 FOXK2 HM13 IGH IKZF1 LDLRAD4 MBNL1 MEF2D OGA PAX5 PDZD7 RUNX1 SETD5

Column: ncomms11790-s10.xlsx-Supp_Data_9-Unnamed_9
Caption: Supplementary Data 9Features of the 27 validated novel in-frame gene fusions detected in 28 of 195 pediatric BCP ALL cases
Genes (28): ATRN BORCS5 CDKN1B CLIP2 DUX4 ETV6 FAM117A FOXJ2 GALNS IKZF1 LDLRAD4 MEF2D NID1 NUTM1 PAX5 PDZD7 PHACTR3 PMEL PTHLH PTPRO RNLS SCARB1 SETD5 SUPT3H TMEM14B TSPAN31 UGGT2 ZCCHC7

Column: ncomms11790-s11.xlsx-Supp_Data_10-Unnamed_6
Caption: Supplementary Data 10Features of the 21 validated out-of-frame gene fusions detected in 20 of 195 pediatric BCP ALL cases
Genes (14): ARL11 CRAMP1 CUX1 IGK IKZF1 INO80 NXF1 P2RY8 PAX5 RIPOR2 RUNX1 SMARCA2 SMARCA4 ZMYM5

Column: ncomms11790-s11.xlsx-Supp_Data_10-Unnamed_9
Caption: Supplementary Data 10Features of the 21 validated out-of-frame gene fusions detected in 20 of 195 pediatric BCP ALL cases
Genes (21): AFP CDK2 CLCN7 DDX47 DHPS ETV6 EXD1 GANAB KRR1 LIPA MLYCD P2RY8 PAX5 PSPC1 PTGR3 RNASEH2B RNF38 SNX14 TRPV2 VLDLR VPS54

Column: ncomms11790-s8.xlsx-Supp_Data_7-Unnamed_2
Caption: Supplementary Data 7Non-silent exome mutations detected in 11 BCP ALL cases
Genes (93): ABCC9 ACP4 ADAM18 ADAMTS7 ADAMTS9 ASTE1 BRAF C8orf48 CACHD1 CACNA1H CACNG7 CAPN15 CCDC144A CCDC148 CES5A CFAP61 CMTM1 CNTNAP5 CPPED1 CREBBP CT47B1 CTCF DCAF4L1 DGKA DISC1 DOP1B DTNB EIF2B4 ERBB4 ETV6 EWSR1 EXOC4 FAM193B FLNB GALNT17 GLIPR1L2 GLYAT GPCPD1 GRM8 IKZF1 IRF8 ISL1 KDM2A KLRC2 KRAS LAMA1 LAMB3 LCA5 LMTK2 LRP1B LRRIQ1 MARCHF11 MSL2 MYH7 NCOR1 NRAS NRIP2 OBSCN OR2Y1 PACS1 PCDH19 PCDHGB1 PHACTR2 PKD1 PLEKHS1 PLXNA2 RASGEF1C RPS23 RSPH6A SCNN1G SEH1L SEMA4F SLC12A1 SLC38A9 SLCO1B3 SNED1 SPTBN2 SRGAP3 SRSF3 SUGT1 TAF8 TES TRPC1 TSC1 UGT1A3 USP34 VIL1 WWC1 XPO4 ZEB2 ZFHX4 ZNF384 ZNF483
